Source: Rummagene, which extracts columns of genes from supplementary tables. Genes are given as human symbols even where the study used another organism, and not in the table's order.

Genes (12): DHX58 NLRC4 NLRP3 NOD2 TLR2 TLR3 TLR4 TLR5 TLR6 TLR7 TLR8 TLR9
Column: 40560_2014_Article_37.nxml--Family
Caption: pattern recognition receptors (PRRs) were demonstrated to play a key role in innate immunity [**1**]  Representative pattern recognition receptors (PRRs) and their ligandsTLRTLR2TLR3TLR4TLR5TLR6TLR7TLR8TLR9NLRNOD2NLRC4NLRP3RLRImmunoglobulin superfamily

Paper: PMC4267590
